Source: Rummagene, which extracts columns of genes from supplementary tables. Genes are given as human symbols even where the study used another organism, and not in the table's order.

Genes (53): H3C1 PPP2R5D UBA5 ZSWIM1 ATP6V0A2 GOLM2 GPN2 MARVELD3 EMILIN1 GCNT4 MIEN1 MTRFR SNTB1 CKMT1A NXPH4 HLA-DMB PHLPP2 RPAP2 SNX21 ZNF821 LILRB1 ELL3 PRSS8 TLR9 HIP1R LILRA4 TRIM10 WDR76 NSUN5 LTA TIMM29 OGFOD2 MAP3K11 IFI35 H3-3B UQCC5 IST1 COXFA4L2 NOP58 ACAD10 SDCBP SACK1E RTN2 GNL3 EPPK1 DNAJC30 PHAF1 FHOD1 GLMN TNNC1 SERF2 MIX23 AGPAT1
Column: NIHMS1701163-supplement-Supplemental_Tables.xlsx-Supplementary_Table_1-In_this_sheet_we_list_novel_Bonferroni-significant_genes_from_lipid_TWAS_along_with_results_from_coloc_P_H3_and_P_H4
Caption: least two cohorts also cleared the coloc H3 filter in at least one cohort (**Supplementary Table 1**)

Paper: PMC8555954
